Paper: PMC8433134 (part 3 of 7)
Gene lists read by software from the paper's tables and supplementary files (Rummagene). Names were converted to human gene symbols, whatever the organism studied; row order is not kept.

Column: 41598_2021_97319_MOESM16_ESM.xlsx-turquoise_Rb_module-Unnamed_4
Caption: The summary of the integrated regulatory networks is presented in Table 3 (Supplementary File **S16**)  Supplementary File S16
Genes (1442): COL8A2, THRB, PIK3R5, ABHD12, HMOX1, EPHA2, STX2, NFKBIE, CASP8, RGS19, RELL1, ADARB2, STX12, CD164, ASAH1, DNAJC25, GDPD5, POLR1D, S100A5, MMP19, PGS1, RRAD, DOCK7, STOM, TYRO3, SLC39A7, B4GALT7, SHB, RUNX1, MTHFD2, NINJ1, MOCS1, EFEMP2, PTGER4, SAT1, PAK2, CPSF3, LHFPL2, SLC20A1, FBLN1, CREB3L2, UBE2W, SPP1, CSK, SCARA3, RGS20, PRDM1, WNT4, LYPD1, TYROBP, DNASE1L1, TIMD4, SPRED2, PSMD2, SLC35D2, RNF41, CYP4V2, KIAA1755, BDNF, IFNAR1, CSGALNACT2, AGTRAP, RNF128, FKBP15, TAF10, ADCY7, GRK5, SH3BP1, CCR5, MLXIPL, NEU1, ABHD13, FBP2, SLC36A2, LIMA1, SYNE3, PREX1, ABCA3, GNAI1, IGF2BP3, SMPD2, CEP89, NAGLU, MFSD12, SFMBT2, FMNL3, GTF2F2, MS4A3, RRAGC, SPI1, SPCS3, MVP, CCM2, MKLN1, HSPA12A, ZMAT4, ANKRD1, AP3S1, LYPD3, CD300A, ERICH1, SLC25A30, MBOAT7, GPRC5C, LAYN, MBP, TAGLN2, PDE4C, BMP2, CYB5R1, NECAP2, IFNGR2, TANGO2, ADA, RNASET2, SYDE1, KIF5C, EDEM2, MMP13, CASP3, CD200R1L, SMPDL3A, AP2A2, CACHD1, CDC5L, NCF1, ATP6V1C1, ANXA1, PTPN1, CHRD, SOS1, WDFY4, ATP6V1B2, LEMD2, BAK1, GPR83, ABCD1, OSGIN1, SDHB, PSEN2, ALG3, DERL1, TXNL1, PTAFR, CLTC, PXK, FOSL1, PRELID1, ITPKC, GNG5, SNX6, BACH1, TNFSF13, CERS2, PDPN, BTK, SCPEP1, LIPA, ITGA8, ARHGAP25, THBS1, CHP2, TAF3, RPS6KC1, LIMS1, EIF4E3, MICALL2, ACTR3, CHPT1, WNT10A, SNN, ECE2, ARRB2, IRAK1, TAX1BP3, CPEB4, RGS10, TLR7, THEMIS2, PDGFRA, LRRC8A, GNA12, TNFRSF11A, PAQR4, SLC35B1, PSMD12, RAB32, CDK6, PDE12, PIM1, NME1, ADSS2, AGFG1, C3AR1, FBXL14, CFLAR, USF2, UBE2K, ARL8B, SLC61A1, SDCBP, VKORC1, GNG7, SMIM14, KCNK17, PMEL, SLC26A2, CCL8, TMEM131, SLC28A2, POFUT2, INSL6, CD1E, ACTR1A, WDFY3, CCDC50, YBX1, PLBD2, NCKAP1L, ATP6V1C2, TTC7A, FAM110A, ANGPTL2, CDON, ZFAND2A, GNA14, NRP1, ARL1, COL4A1, PRKCD, MYH9, FOXRED1, BCL3, LGALS3, SLC38A4, ARID5B, HRH3, ADAMTSL4, CS, ELMO1, PAF1, TFAP2C, RHOBTB2, RENBP, RALGAPA2, MERTK, CLEC12A, RBM45, PLD3, PI4K2A, SLC40A1, VMP1, ARAF, DNASE2, ALOX5AP, RGL1, GPC4, SDC1, NLRX1, FADD, PRR5L, DEGS1, TNFRSF12A, CYBRD1, RPN1, RNF122, CAPG, RCSD1, SEC24D, TSLIG3A, CHFR, GJB2, SBF2, COLGALT1, SEC22B, FAM167A, PPP1R10, MED25, LAPTM5, DNAJB11, HCN2, MPHOSPH8, CDV3, P4HB, AOX1, STX7, TLR4, CYP26B1, TRPM2, NFAM1, TRIB1, CCR1, SDC3, C1QA, UBE2B, DAGLB, ABI3, TSPO, MXRA8, TMCC1, RGS16, STAM2, DPYD, SEMA4A, KLF10, LOXL3, SLC2A8, PARVG, DPYSL4, BCAR1, FERMT3, COL4A2, SRI, GAA, BMP7, RCAN1, ATP6AP1, GNPTAB, KCNT1, F2RL3, STAR, HEBP2, ANKH, UBAP1, IL27, BIN1, RHOG, CNDP2, PLOD3, ETV4, FCGR3A, ACBD3, TMEM167A, IGFBP3, HSP90B1, FLOT2, HEYL, PFN1, MMP14, WDR45, IRAG2, CXCL14, HM13, USO1, ESRRA, SLC36A1, SIK3, MAN2A1, MIA3, AKT1, FCER1G, TKT, NRROS, SYS1, FIBIN, LATS2, RASAL2, DERL2, SLC38A7, CD163, SECISBP2, FBXO8, WWP1, HSD11B1, RAI14, MAP2K3, PAMR1, STRN, SLC13A3, MS4A7, SLC37A2, P2RY6, IFNGR1, RAB3IL1, AGPAT3, POLD4, MAP4K4, TMEM63A, FN1, DNAJC13, KSR1, MAPRE2, WHAMM, FLVCR2, CTHRC1, ARFGAP1, PAPSS1, WIPF1, ITGA10, VSIG4, WAS, YIPF4, RND3, BCAP31, PKIB, GLUL, NRN1, F2RL2, STAM, ENG, GBE1, RBP1, NAGA, ADAM10, ATG3, DEPDC7, TMED9, MILR1, SMAD2, CHAF1B, DPP7, TOR1AIP2, RGCC, RIPK1, PXN, TLN1, ATP12A, TBC1D2B, OTULIN, PIK3CA, MTDH, DRAM2, AP2A1, SLC23A2, RAB38, PLXDC2, STON1, FMNL1, CLDN4, MMP1, LY96, FKBP2, SCFD2, ITGA11, EBI3, TAX1BP1, IPCEF1, ACTR2, MSR1, DUSP11, TFEC, MST1R, IRF3, LRRC32, IL4R, GPR87, PNO1, PSMD8, CDYL2, F2R, CORO7, TNFRSF1A, IL7, GLCE, RAB13, CD68, TBXAS1, AQP9, C3, PIEZO2, APLP2, B4GALT1, PFKL, PFKFB3, OSGIN2, NRG1, ADAMTS14, BZW1, ARHGAP30, C1QTNF6, PHLDB3, MAFF, LRRC8E, CTSF, TMBIM1, XPNPEP2, ANGPT1, STAC, SPPL2A, MLXIP, MFSD11, BLVRA, PLCB2, STK38, PPP3CA, CNNM2, AVPI1, ITGB3, DDA1, GAS7, ABCA6, DPYSL2, NEK6, NLRC4, FOS, RBMS1, ARSI, TSC22D2, GPNMB, GLDC, KIAA0930, EMC3, SLC12A4, RPS6KA3, SARS1, IER3IP1, BDKRB2, CLPB, GUSB, ISM1, PPP1R15A, SELP, PTBP3, RAB15, PDE7A, ARL11, ACP5, TBL1X, NTN1, SLC26A11, GNS, WDR7, ASPA, ANXA2, SPAG9, UCHL1, LCP1, FBN1, IFI30, XYLB, LOXL4, SERPINC1, C1QTNF1, BCL2L11, TMEM156, RNF130, NPR3, ATP6AP2, BIN3, SRP14, MAPKAPK2, RALBP1, ULK1, SLC15A3, LAMC1, ABR, DPP9, TMEM108, WWC3, REEP5, RGS1, DTX2, EVI2B, RAP2C, TNFRSF21, CCPG1, PTPN9, PLAU, FGR, CIB1, PIK3CD, SIDT2, PICALM, MAD1L1, CPM, SLAMF8, RAP2B, ARG2, TNIP1, PCGF2, LIMK1, ARSG, PARVB, CLEC5A, PRKAR1A, CTSC, NIPA2, TRPV2, HSPG2, PLAUR, GRINA, RPS6KA4, RNF13, MAPKAPK3, TMEM165, CALR, IL21R, MMP2, DIO2, SCIN, P2RX4, IRS2, CARD14, PPIC, SLC15A4, TIPE2, MAN2B1, ARHGEF5, SLC22A23, SLC37A3, KLHL6, HTR7, RAD18, CARS1, STAB1, BCL10, PGLYRP2, RAB7A, TMEM65, RASL11B, NID1, PTPN6, FAM91A1, MAFB, DOCK2, TMEM50A, EVI2A, FOXP1, PAM, SYT11, ETV5, CYGB, CD37, MARK4, BICC1, AEBP1, PARN, CREG1, KCNN1, RUNX3, CCDC93, RIN3, SLC45A4, ARHGAP17, CHST12, RPA1, STX4, ERP44, GNAS, SNAP29, FNDC3B, NOP10, PRR13, MCOLN1, PLSCR2, ACSL6, ATP6V1H, SLC39A1, TINAGL1, SNX1, CYRIB, MYO1E, RFK, INPP5D, PCSK7, NKAIN1, HIVEP3, DOK2, CCNYL1, LRP1, LPCAT2, CRAT, CD9, ETV6, GMCL1, RNF170, CRYL1, SMAD7, HERPUD1, SCMH1, MMP7, C1S, SLCO2B1, CYB561A3, SHMT2, PTGS1, CYBA, NUS1, CTSS, SLC1A3, GALC, GDA, STT3B, HIF1A, AIFM2, MAN2A2, MSN, SGK1, PILRA, POLB, ABO, SNX10, KAT2B, HPSE, GPR65, TIMELESS, SPATA6, PTPRJ, C1QB, PSTPIP1, ME1, HEXA, SNX33, SIGLEC15, NSF, ZDHHC7, KRCC1, TMTC4, LYPLA1, IL10, EGR1, RANBP10, GRN, DPAGT1, SNAI1, TMBIM4, SLCO4C1, SELPLG, CDK5R1, SKAP2, ALG2, STC2, EDEM1, CD209, SPTAN1, NXT1, MARCKS, OSTF1, KLRG1, ASAP1, DCN, CARD6, NAGK, ITGB2, NFKBIB, PHLDA1, KCTD10, CHST11, SUSD1, PRSS23, LASP1, PAPSS2, PDIA6, SUSD3, RCN2, HBEGF, TSC22D4, PDGFRB, STEAP3, ETF1, AOAH, MAP3K5, FURIN, ELF4, ZSWIM4, NPC2, NAAA, PLIN2, FHL2, ASB9, STK40, CNPPD1, C4A, DNAJC6, NPC1, GMFG, FAS, TGFB2, XDH, LYN, SLC17A9, CCKAR, LRP10, IER3, WBP2, TGFBR2, PPT1, TSPAN17, IKBKB, ACO1, MYO9B, NOS2, ERI1, UGGT1, TRMT6, RAB1A, TMED1, GAB2, HDHD3, GCC1, TPP1, XKRX, ATP6V0A1, SLC16A3, AVL9, PYCARD, TBC1D19, TNIP2, DAB2, SLAMF7, TEX2, MAN1A1, FNDC3A, CYRIA, GBA1, SIX3, THY1, UGP2, IFITM1, SNX29, FOLR2, NOX4, DRAM1, SOD2, NCAM1, NCF2, SPCS2, MGAT1, ZNRF2, SGSH, MFHAS1, IGF2R, ETHE1, HDLBP, SH3BP2, CLN8, FAP, SLC16A5, PROS1, SQSTM1, SIRPB1, MANEA, PEA15, CISH, LRRC55, IRF5, YIF1B, FBLN5, RHOA, CTSA, SLC6A6, SERINC5, KIF21B, DNAJC1, MGLL, SH3PXD2B, MOSPD2, MRAS, LAMTOR2, OAZ1, LRRC8D, AGO4, LCN2, TMEM59, PLEKHO2, ARID3A, CDC50A, OSMR, PLAT, BLZF1, CYSTM1, ITGAL, F13A1, SYK, NUP50, TNFRSF6B, TSFM, TBC1D15, ENY2, ITGAV, SLC38A12, NTN4, EEIG2, PTGS2, CRELD1, C2, TREM2, MANF, LPIN2, USP9X, TNK2, DNASE1L3, PTK7, GPD2, ACADVL, BGN, TFR2, LCP2, CEBPE, STAT2, IL18R1, BAX, PHC2, STC1, PTP4A1, HCLS1, RILP, SERP1, PDIA5, BRINP1, ARRDC2, PLXNA2, AMDHD2, HAUS7, SIGLEC1, PLSCR4, FOXO1, ITGB5, PLEKHO1, NDRG1, PTGES, IDS, ECM1, SRXN1, GPR137B, ZFP36L2, NKG7, TMCO1, EFHD2, DPM2, SGPP1, DTX4, RTCA, AP1B1, GTPBP2, BAG4, GPR4, RNF181, JAM3, SRA1, SATB2, YKT6, DENND4A, CD86, UNC93B1, DSG3, UBE2J1, ACTG1, DNM2, TBC1D9, PLK2, ARRB1, IGFBP4, MYO5A, UGCG, WDR81, SHC1, BRD4, TFRC, FAM20A, GRB10, BST1, SAMD4B, NMD3, AIF1, PPARD, MAFG, CSRNP1, BIRC3, HMGXB3, ARPC5, EGFLAM, CARD9, CTSK, PLEKHM1, MAPK6, SGK3, APRT, ARAP1, HEXB, CTNS, CD83, CHSY1, IL1R1, SLC3A2, FBLN7, CSF1R, M6PR, SERPINB8, RBMS2, DFFA, MGAT4A, SIRPA, CLCN7, DSE, BNIP3L, PTDSS1, GALNS, S100A13, SIRT2, PPP1R18, TF, ACTR1B, CHPF2, CFD, KPNA3, EHD3, AP2M1, FES, SHISA5, VCAM1, VTI1A, EAF1, PSEN1, RAB20, SERINC3, C2CD2L, TICAM1, FLII, ATP6V0B, ACOX1, EIF5, LY9, GGTA1, FAM78A, CD36, GSDMD, EIF4A1, SRGAP1, SLC25A3, SDSL, ARRDC3, MEGF9, PTGES2, CFP, FAT1, CAMK1G, SLC16A6, TTR, PLK3, HAPLN3, OSBPL3, FGD3, SNX2, DENND3, FIBP, BRMS1, ARHGAP4, GDE1, FTH1, EXT1, ICAM1, SORT1, SSH2, RASGRP4, MANBA, PCSK5, TCN2, RNF217, SLC38A2, PEX19, WNT6, NHLRC3, RNF145, PDIA3, ANO10, TMEM51, ZNRF1, ATP6V1A, VAV1, VGF, TLE4, B4GALT5, GRB2, SAR1A, COL15A1, PHKG2, DNAJC3, TMSB10, TREML1, PLEKHA1, MICAL1, OPTN, SPHK1, USP14, SAMSN1, TNFSF11, NADK, ARHGAP22, PDE4A, AKIRIN2, RBKS, GPC1, ADAMTS5, RALGDS, CALU, PLEKHB2, STK10, RBM47, GGA2, PON2, C1QC, SLC11A1, PLXNC1, ADAM9, TFAP2A, ADAMTS3, OPA1, NDUFAF7, SFN, ST3GAL3, CRELD2, SLC43A2, C1R, SPSB1, CYBB, SACK1A, PSAP, SNX24, SEC23IP, FAM20C, ARHGEF6, FUT4, RIOK3, B3GAT3, SH3BGRL3, LPCAT1, BACE2, CD46, CTSH, SAP30, LAT2, ABHD5, CD14, HSPA8, PLA2G15, GNAI2, LAMP2, PTTG1IP, GGCX, LGALS3BP, MTCH2, NPLOC4, SEC24A, SLC29A1, CNTFR, PDIA4, KLC1, FARP1, ATOX1, LACTB, SH3KBP1, SMPD1, BMP1, SPRY4, DKK3, SNCAIP, CPOX, TLR2, MAPRE1, PALMD, SPTY2D1, ITGB1, S100A11, SLC7A7, SMPDL3B, SH3GLB1, GPBAR1, LITAF, GK, OSTM1, CD40, RAB10, GAL, MAN1C1, OSBPL2, NR1H3, TGFB1, GPATCH3, TMEM215, INHBB, ADAP2, BIN2, GNA15, GPR155, TNFSF8, APH1A, STK17A, RASD1, BCL6, ADAM19, PLTP, RIN2, WDR26, RIPK3, TMEM208, RAB21, TRIM36, AGPAT5, OAT, CTSB, IGFBPL1, CBFB, ARPC1B, TEAD4, ADORA2B, GMIP, PLA2R1, FCGR2B, ETS2, APBB1IP, GPLD1, SEMA7A, LTBP2, IL10RB, SNX18, HSPA6, RCL1, MMP3, HHEX, AXL, TNFRSF1B, TXNDC5, WIPI1, DDX41, MLKL, NCSTN, SLCO2A1, APOE, NEURL1, PLA2G4A, FKBP1B, KCMF1, TGFBI, LAMB1, PGM3, ABCF2, ATP6V1D, EDNRB, NID2, CLN5, MAP3K7, IFNAR2, CORO1B, MYO1F, BATF2, AP2S1, RASGRF1, ZDHHC21, SIRPB2, TARS1, TNFAIP2, OSCAR, SCUBE3, CSNK1G2, PTPRE, AFAP1, ITGA2, ACTN4, ALOX5, PCOLCE, ABCA1, ATP6V0D2, MMD, DLL1, PDE8A, ARHGAP28, IL10RA, MOSPD1, CCDC91, DOK1, TNFSF15, NAGPA, RAB5C, HYOU1, NUDT4, EXOC5, CD276, SCARB1, SLC2A6, PSMD11, ZEB1, KLHL5, RNF19A, SNX8, CTSZ, ATP6V0E1, TSHZ2, LMBRD1, SMURF1, ABCA9, ENO1, PEG3, ITGA1, CHIC2, BHLHE40, THOC6, HTRA1, ABCA5, LRRC25, FBXW2, DPEP1, SEL1L, ADAMTS7, MRS2, MAST3, DGAT1, FOSL2, ARL8A, BPNT2, ME2, RABAC1, ARPC2, MIDN, PITPNA, P2RY12, EPS15, ARSJ, CDKN1A, BNIP3, PLAA, RPS6KA1, CLEC10A, TPP2, TPCN2, MCL1, BATF3, ORAI3, STARD5, HPCAL1, MAP2K1, COTL1, ARHGDIA, PAQR5, ITGAM, MRC1, AQR, GLIPR1, PLEKHM2, LDHA, METRNL, REXO2, CD47, TLR6, RAB11A, SMAP2, B3GNT7, GLRX2, DOCK4, BANK1, THBS2, RNASE6, GSTA1, STK24, VWCE, CAMK1D, CLIP3, SEC61A1, OSBPL8, STAT3, PHTF1, FCGRT, CPPED1, RNPEPL1, TSPAN14, CXCL16, SEMA6B, NCF4, NEDD4, KLF9, WLS, MFGE8, TSPAN4, AGMAT, TGFB3, SLIT3, ENC1, TOLLIP, REEP4, WNT2, CXCR4, BMP2K, SLA, BRI3, PGM1, HSPA5, PRKAR2B, BCL2A1, DNAJB9, IRF8, SDF2L1, CKAP4, UBASH3B, NPL, LOXL2, UNC5B, STX6, FADS3, TMEM256, FTL, SH2D1B, EVA1B, GDF15, JUNB, MFAP2, YIF1A, ADPGK, KIFC3, CLEC7A, TRIM25, LAMP1, PDK4, C5AR1, EHD4, HCK, GNPDA1, ATF6, ZCCHC14, UBALD2, EPAS1, GLP2R, STING1, LRPAP1, SLC35F5, GABARAPL2, MAT2B, IGFBP1, PI4KA, RAB42, PGK1, SLC30A7, NLRP1, GPX4, ATF4, ELK3, MMP25, MAP2, HPS3, ADAP1, FRMD8, DUSP6, FCGR1A, VAT1, UGGT2, ARSA, PIH1D1, CADM1, ST3GAL1, RPS19BP1, SAR1B, ATP6V1E1, LRP12

Column: 41598_2021_97319_MOESM16_ESM.xlsx-turquoise_Rb_module-Unnamed_8
Caption: The summary of the integrated regulatory networks is presented in Table 3 (Supplementary File **S16**)  Supplementary File S16
Genes (223): CERS2, NPL, MICALL2, HDHD3, PPP1R15A, HPS3, TAF10, KCTD10, UNC93B1, SPECC1, GCC1, SAMSN1, S100A5, TMEM208, PGK1, EIF4A1, OSCAR, PDIA6, GMCL1, TMED9, GNAI1, ARAP1, TNFSF13, SLC16A6, PLEKHB2, KAT2B, FBXW2, ORAI3, INSIG2, BMP1, IL18R1, CTNS, ACADVL, SNX1, P4HA2, F2RL2, PCSK7, BLZF1, PI4K2A, SFT2D1, AXL, TAX1BP3, ACO1, GAB2, B4GALT7, PLOD3, LY9, SLC13A3, ZNRF2, PGS1, BACE2, BCL6, APRT, PDGFRB, NTN4, EFCAB14, PGM3, ALG2, STC2, FBN1, STC1, SLAMF7, SPATA6, MPPE1, CD68, ADAMTS7, UBAP1, ZDHHC7, PSMD12, MAP3K7, PUDP, ST3GAL1, PLTP, STX12, TRIM16, DIO2, IGF2R, PDPN, HAPLN3, SERPINB8, NDRG1, GPR137B, ARHGEF5, THOC6, RGS10, JAM3, EHD3, LGALS3, ECE1, DTX2, TAF3, TRABD, AGO2, GRK3, ABI3, KRCC1, ADAM17, HEBP2, SUSD3, NADK, DNAJB11, TRMT6, HAVCR2, CD200R1L, PLAT, FRMD8, ZSWIM4, NFKBIB, TMEM268, SPTY2D1, B3GNT7, ATP6V1C2, IL4R, TFAP2A, ARG2, ABCA5, CLPB, SNX10, ADPGK, VSTM1, ATP6V1A, GGA2, EPHA2, AVL9, SLC16A5, AIFM2, FARP1, CHPT1, LRRC32, PPIC, DCP2, OSBPL5, PIM1, BCL2A1, GUSB, STAM, MRAS, OSTF1, ABCF2, TAGLN2, FAM20A, TRPV2, MAST3, GDE1, ADAMTS5, UGP2, CSTB, MARCKS, MARK4, PICALM, SIRT2, FHL2, SCMH1, CHRD, FYB1, SECISBP2, SLC2A6, BAK1, DNAJC13, BMP2K, TMEM50A, PILRA, CIAO2A, MAD1L1, TCN2, MAFG, CRAT, CD300A, GLCE, MGAT1, STAM2, AMDHD2, GRINA, FES, BRD4, GPNMB, TYRO3, RAB10, KCTD12, THBS1, CTSL, PRDM1, SERINC5, RBM47, POLB, ELK3, PTPRE, UBASH3B, WIPF1, SLCO2A1, AGMAT, TMEM165, LGALS3BP, AP1B1, SLC17A9, PLXNA2, YKT6, RHOG, SRA1, ABHD13, MAN1C1, MSR1, TMEM63A, GALC, FURIN, TFAP2C, LRPAP1, WDR45, RPS6KC1, LPCAT1, PTP4A1, ABHD12, FCGR3A, SERINC3, CADM1, CXCR4, HCLS1, SDF2L1, NDUFAF7, STING1, VKORC1, MTDH, MMD

Column: 41598_2021_97319_MOESM16_ESM.xlsx-turquoise_Rb_module-Unnamed_11
Caption: The summary of the integrated regulatory networks is presented in Table 3 (Supplementary File **S16**)  Supplementary File S16
Genes (1635): ANKRD1, TICAM1, SPCS2, ADPGK, SLC2A8, RALGAPA2, KYNU, TMCC1, ZDHHC18, CD163, AGPAT3, STRN, ARSJ, XKRX, EDEM1, SELPLG, NRP1, CTSF, TRPV2, EVI2A, PNO1, OCSTAMP, GNB1L, MARK4, SLC15A3, OSBPL2, RELB, NCKAP1L, CSNK1G2, F13A1, ABHD12, HPS3, REEP4, TSHZ2, GPATCH3, GLUL, ZEB1, NADK, C1QB, FAM114A1, ENTPD4, IL18R1, PHC2, FADS6, SH3BP2, SEL1L, SDF2L1, PARN, ASPA, VAV1, CYP26B1, SLC20A1, TMEM59, FMNL3, PLK3, SLC61A1, FNIP2, IRF9, TREM2, ALG2, TMEM256, DSE, IER3, JAM3, AXL, FAM20C, DIO2, TMEM208, RGS16, CTSZ, HAPLN3, ITGB2, SPI1, VASN, ACTG1, SLC48A1, PRKCD, B4GALT5, SLC2A6, AGPAT5, BACE2, ATP12A, YIPF4, IFITM1, ST6GALNAC4, RBMS2, GNG7, TEX2, PPP1R15A, GNA14, MANF, AP2A1, INSL6, MIDN, CLPB, MBP, RGS1, PIK3CD, OTULIN, CREG1, WDR26, LASP1, DUSP6, LRRFIP2, CIAO2A, LRRC8A, DPAGT1, GPD2, MFSD12, ZDHHC21, SLCO2A1, PDGFRA, UGGT2, RAB15, RAB42, CAMK2D, NID1, GLP2R, LRRC8D, VTI1A, AAGAB, ACSL6, CD83, CISH, SDSL, ASGR2, FIBP, SPAG9, SIX3, CCDC93, RAP2B, RIPK1, MERTK, OSGIN2, OSMR, WFS1, NRG1, SLC16A3, SEMA7A, ZFP36L2, EMC3, ITGB5, TMEM268, SLC10A3, MCOLN1, SCUBE3, EEIG2, ITPKC, CACHD1, TFAP2C, GJB2, DNASE2, ARNT, REXO2, SLC25A3, TIPE2, PLSCR4, NPC2, ATF4, P4HA2, ARID5A, CLPTM1, MAT2B, MAST3, ME2, RALBP1, HCLS1, MVP, PDGFB, AP2M1, ABR, DENND3, TSPAN17, PITPNA, CKAP4, OTUD3, INPP5D, VWC2, PRSS23, RASGRF1, STAC, PCGF2, TFR2, CHAF1B, ACOX1, DNAJC13, TMED9, CASP3, RBP1, SHMT2, SECISBP2, UBFD1, GREM1, NCF1, MAP2K3, GGCX, TF, RNASET2, MLKL, TSPO, GDPD5, RNH1, RAB21, DRAM1, CTSA, PLA2G4A, DEGS1, ACO1, CYBA, P4HB, STX12, CD40, PLEKHM1, XIRP1, NAGPA, ZMYND15, PXK, EAF1, ACTN4, REG4, KCTD10, RNF41, MYO9B, RAB10, CD37, NPLOC4, PDE4C, DOK1, SIRT2, SAR1B, PI4KA, WLS, SH2D1B, NHLRC3, FRMD8, RUNX3, GAL, ABO, BCL2A1, SLC35B1, GLCE, FCGR3A, PCOLCE, RHOA, HDLBP, PLEKHB2, ABI3, KIAA0513, PRR13, PSMD8, EXT1, STAT3, RCSD1, NUDT4, GPR137B, ARAP1, OSCAR, CFP, TRABD, CXCL16, MRAS, CDC42SE1, TMEM50A, LY9, CCPG1, MAPRE1, REEP5, TMEM120A, ARHGAP30, PGK1, PLEKHM2, GRN, MGLL, BLZF1, HEXA, FGFBP1, DNASE1L1, SLCO2B1, WDR70, CARS1, METRNL, NCAM1, ATP6V1E1, NOS2, PEA15, THY1, SDC4, ATOX1, RHOBTB2, BATF2, PSAP, GGA2, TNFAIP2, SEMA4A, XPNPEP2, PLTP, PCSK5, F2RL2, LIPA, COTL1, ITGAL, SLC1A3, SELP, LMBRD1, DNAJC25, MYO5A, LYPD3, LEPROTL1, TRIM16, LACTB, TKT, ARSA, PLAT, MAF, ARFGAP1, SLC11A1, FBXW2, PLGRKT, PDE4A, CDK6, CXCL14, SLC23A2, FAM78A, NXT1, FKBP2, SYNE3, TMEM63A, MAN2A2, ADAM10, UAP1L1, OTOS, CIB1, P2RX4, TMBIM1, SIRPB2, ABCA3, BST1, TYRO3, RPS6KA2, KRCC1, SPCS3, IER3IP1, GPR83, NDRG1, ABCD1, CPSF3, PLAU, GPC4, LY96, GLDC, CRACD, MFAP2, UBE2B, CALR, MAFF, CD9, MSN, IFNGR2, SBNO2, CLEC12A, SHC1, FTH1, ADAMTS3, VKORC1, BTK, TFEC, PIK3R5, PHLDA1, PSEN2, AGO4, CAMK1G, TNIP1, MILR1, FCER1G, HM13, DPYSL2, FBXL14, PXDC1, DPM2, RNF13, HMGXB3, SSH2, ATP6AP1, DKK3, MOSPD1, ARF6, GUSB, ZDHHC7, MCL1, TMEM108, NFKBIB, PAOX, IFNAR1, RNF170, RPS19BP1, SLC3A2, PLK2, BAG4, DDA1, PPIC, OSBPL3, MAPRE2, RPS6KA4, CLIP3, SAP30, C3, PPP3CA, MDGA1, AP1B1, SPATA6, FBLN5, DSG3, IGFBP3, ELMO1, DSEL, MS4A3, IFI30, ADSS2, ACADVL, PAF1, ATP6V1D, AKIRIN2, PTK7, CXCR4, STK10, LRP1, MARCKS, PROS1, ITGB1, IGFBPL1, CNKSR3, DCBLD1, RAB3GAP2, HIVEP3, BDNF, OPA1, SLC35F5, PGS1, FHL2, FOLR2, DAPK3, LRRC55, THOC6, LOXL2, RAD18, NKAIN1, FAM20A, SRP14, SFT2D1, CDC5L, BMP1, CLEC4A, PAQR5, ADAP2, NEK6, ECM1, CPOX, DDX41, MXRA8, ZNRF2, CD36, RNF122, FCGR2B, CARD14, CADM1, WNT4, TMED1, KCMF1, TNFRSF1A, SDC3, AOAH, USP14, KSR1, RAP2C, BCL6, DNAJC3, RAB7A, ZMAT4, CHPT1, FADS3, FAS, ELFN1, SYS1, ANXA2, KLF10, CALU, THEMIS2, UGGT1, ITGA8, ITGAV, ECE2, ARHGEF6, PTGES, IGF2R, SAR1A, PTGS1, SPPL2A, GPRC5C, RIOK3, THBS2, UBALD2, ABHD13, BMP7, RIN3, NLRC4, HSP90B1, CD276, ALOX12, MAFB, HDHD3, EVI2B, MFSD1, RAB11A, GLRX2, HEYL, RCN2, CPM, UBASH3B, SNX8, NTN1, BPNT2, NME1, RASAL2, F2RL3, CTSS, MS4A7, ZCCHC14, ATP6AP2, ANTXR1, ULK1, STC1, TMEM215, CCR1, SLC39A1, PXN, HEBP2, MMP3, EFEMP2, DTX2, IFNAR2, PILRA, MOSPD2, GPR87, ARID5B, OAZ1, ABCA6, PAPSS1, ARHGAP17, SCYL1, RANBP10, CDK5R1, KCTD12, MCFD2, SMAD7, MICAL1, TGFBR2, SERP1, DNAJB9, PSEN1, PGM3, TGFBI, MFSD11, TEAD4, TRIM36, IL27, AGFG1, GRINA, NMD3, TMEM63B, RILP, PYROXD2, RAB5C, MYH9, FNDC3A, AFAP1, AOX1, TTR, STX6, WDFY4, SPP1, ITGB3, TMEM259, CPPED1, AGTRAP, YAF2, GPR155, GMFG, GALC, CARD9, GPC1, CSRNP1, LPCAT2, ANO10, DTX4, OAT, ATG3, ICAM1, HTR2B, TLN1, TPP2, UNC93B1, SRA1, UBE2K, BMP2K, TIMD4, BRI3, RIPK2, RAB32, PDGFRB, GPR4, FOS, MED25, FOSL2, PKIB, ARRDC2, XDH, BAK1, UBAP1, STOM, RELL1, AGMAT, SMPD1, PPP1R18, SUSD3, SEC23IP, LCP1, VSTM1, TMEM167A, CHST11, RASGRP4, USP9X, KLHL5, SEC24A, CNTFR, SIRPA, RIPK3, BRMS1, CD300A, ATP6V0D2, CTSC, PCSK7, SLC45A4, MAP2, TCN2, RNF19A, SKAP2, TAF3, FGD3, FGR, SIGLEC1, COL4A1, M6PR, MMP2, ARPC5, NAAA, TPP1, KLHL6, CHP2, SLC38A7, SERPINB8, TNFSF8, PDIA5, PRDM1, RBMS1, TBXAS1, SPHK1, SLC39A7, NINJ1, MTHFD2, ATP6V0E1, NIPA2, SEC14L1, MMP7, IRAG2, AP2A2, DPEP1, EMP1, TAF10, IL21R, STK17A, DOK3, APRT, BNIP3, CD84, CSGALNACT2, LPXN, SLC29A1, NOP10, PAK2, ITGAM, HHEX, ASB9, DAB2, CPAMD8, CTIF, GRB10, TMEM185B, IRF3, NSF, LRP12, GK, ANGPTL6, SOD2, STK38, SLA, CAPG, ABHD5, AGO2, TBC1D19, TNFSF18, KCNT1, MST1R, SGPP1, IRS2, FTL, STAM, HTR7, LGALS3BP, AVL9, EDNRB, GSK3B, TMTC4, MSR1, TLR6, MMP25, RPS4Y1, VCAM1, AQR, MYO1F, MICALL2, KIF26B, DENND1A, BRINP1, ANGPT1, PSMD2, LYPLA1, DERL2, ARRB1, BIN3, RGS19, RAB1A, LXN, HSPA5, SORT1, CD1E, STAR, PPP1R10, SERINC3, MAN1A1, SLAMF7, MAPKAPK3, TLR7, AIF1, TLR2, SQSTM1, STAT2, PTPN6, PLBD2, AMDHD2, LGALS3, PTGER4, ARSG, ZFAND2A, C1QTNF5, SYK, TYROBP, TAGLN2, PICALM, TBC1D9, FOXO1, ARAF, SLC38A12, ACP5, ADAMTS7, RAI14, SDC1, TNIP2, CTSK, LHFPL2, IRF8, PTPN9, RPN2, DRAM2, HPCAL1, TNFRSF6B, ANXA1, LITAF, F2R, ACBD3, ITGA1, FBLN7, CLEC10A, DNAJC6, NUS1, BIN1, RTCA, PID1, SPRED2, WBP2, FNDC3B, ATP6V1A, EGR1, TRIM8, CD47, MLXIP, FYB1, INSIG2, FBLN1, RGL1, CCNYL1, SH3PXD2B, MBOAT7, BATF3, USP53, GNA12, NAGA, KIF21B, ERP44, WWP1, SNAI1, LOXL3, ARG2, CYRIA, DOCK2, PLIN2, ARL11, PTGES2, KIAA0930, TNFSF15, DUSP11, BIN2, TMEM68, NCSTN, CD86, ARHGAP25, AEBP1, FCN1, CSK, GPLD1, MOCS1, C3AR1, TMEM176B, IKBIP, MYO1E, CDON, SLC15A4, KAT2B, IGF2BP3, CD302, C2CD2L, APOE, FAM110A, PSMD12, TMEM131, S100A5, NAGK, PODXL2, SH3BP1, DAGLB, PTPN1, SNX33, BCAR1, BCAP31, GNG5, ALOX5, FOSL1, GPR65, RBM47, GNS, LDHA, DGAT1, PI4K2A, NFAM1, WDR45, SIK3, FCGR1A, TBC1D15, ADAM9, SLAMF8, BANK1, CYB561A3, ZNF217, TGFB3, IL7, SGK3, ZNRF1, PPT1, CD164, SEC22B, MMP19, THBS1, LRRC32, FADD, SDCBP, RFESD, HAUS7, NOX4, UGCG, CERS2, IL1R1, SLC26A2, HPSE, PALMD, JUNB, SLC43A2, TMEM65, XYLB, PGM1, EGFLAM, GSDMD, BACH1, SNX24, SERINC5, PON2, ECE1, TMX4, ADA, ABCA5, TIMM17A, P2RY12, SNX29, LCN2, MAPKAPK2, ARPC2, IL10RA, SLC25A30, BHLHE40, ARRB2, GBA1, EFCAB14, SLC29A3, GABARAPL2, LTBP2, EPHA2, RFK, CLEC7A, PDIA4, RASD1, SCARA3, SAMD4B, POFUT2, C2, MEF2D, ADCY7, MKLN1, CDV3, GMIP, ACTR1B, CYP4V2, TNFRSF21, WNT6, MAFG, ETF1, IRF5, CEBPE, NCF2, POLR1D, ZSWIM4, SATB2, DFFA, ADAP1, WIPF1, CTSH, LEMD2, SNCAIP, SMAD2, MPPE1, TFIP11, GPX3, MIA3, OPTN, FBP2, RUNX1, GGTA1, RGS20, RNF217, TSPAN4, SLC36A1, ARHGAP22, POLD4, CPEB4, CYGB, CLCN7, SRGAP1, RAB31, LAPTM5, SOAT1, CTHRC1, RENBP, LAYN, ADAMTSL4, ATP6V0A1, KPNA3, STARD5, LOXL4, MAN1C1, IGFBP1, IL10, BCL3, TLE4, FLII, FES, EFHD2, GAS7, FMNL1, SNX10, HBEGF, ABCF2, CFLAR, EBI3, KLC1, YIF1B, OSBPL5, PLXNC1, PLOD3, DOK2, CAMK1D, OLFML1, NFKBIE, SMAP2, CYBB, SLC4A11, INHBB, GPX4, TSFM, LRRC25, EDEM2, RIN2, ZMIZ2, CMKLR1, RARRES1, OSTM1, ADORA2B, AQP9, TEX12, TOLLIP, DNAJB11, LIMS1, ENC1, GCNT4, TINAGL1, ASAP1, SHISA5, P2RY6, SEC24D, PIM1, CLEC5A, ACTR2, WNT2, TSPAN14, PRKAR1A, MFGE8, ARL1, RRAD, MAPK6, SNN, MMP13, MPHOSPH8, PLCB2, PARVB, TLR4, PDPN, CPXM2, SNAP29, S100A11, TBL1X, TGFB1, MEGF9, STX2, PREX1, SLC37A3, CREB3L2, NRROS, IL10RB, RNFT1, SYT11, GNPDA1, GPBAR1, DERL1, PDE12, ISM1, SIDT2, FURIN, GNAI1, BLVRA, SCARB1, TTC7A, ACTR3, STK24, UGP2, PPFIA1, SYDE1, RPS6KA3, RNF128, SH3BGRL3, LPIN2, TFRC, MGAT2, MAN2B1, LYN, PHKG2, APOD, TIMELESS, PLEKHO2, EPAS1, SLC37A2, SPRY4, EPN1, CHST12, KIAA1755, RNF145, GPNMB, SLIT3, ADAMTS14, CLN8, BMP2, STX4, QSOX2, MPEG1, FIBIN, BICC1, TRMT6, VWCE, COLGALT1, ETHE1, LRRC8E, MLXIPL, CRELD1, PAQR4, SAMSN1, PRR16, WNT10A, TSLIG3A, SLC40A1, LPCAT1, KLRG1, PEX19, CTSB, RASL11B, HSD11B1, GAA, RRAGC, SRI, COL8A2, FERMT3, CCR5, WDFY3, ATP6V0B, DNASE1L3, TBX15, STING1, YBX1, FBXO8, TSC22D2, SLC26A11, ENO1, TREML1, SEMA6B, PTGS2, PDIA6, RCL1, CHIC2, ETS2, MAP2K1, RNASE6, RGCC, GPR146, LCP2, SDHB, VAT1, TRPM2, PGLYRP2, LAMP1, WHAMM, PFN1, DUSP4, ESRRA, CD200R1L, NPC1, PLEKHA1, THRB, GSTA1, LIMK1, ATP6V1B2, MBD2, SLC16A5, DCN, SOS1, FLOT2, PLD3, APH1A, ATP6V1C1, ABCA1, FAT1, GNA13, DPYD, FAM167A, RBKS, LYPLA2, PTPRE, CCNJL, RNF181, SLC39A13, PUDP, C1QTNF1, GNA15, CNNM2, PLAUR, WDR7, ST3GAL1, SMPD2, C5AR1, PDE8A, SAT1, PIGX, POLB, CHSY1, GDE1, AP2S1, ENDOD1, GTPBP2, IPCEF1, ACTR1A, PTBP3, PRKCQ, ARL8B, WAS, PTPRJ, CNDP2, CCM2, FKBP1B, SLCO4C1, STK40, TOR1AIP2, BRD4, ITGA2, DENND4A, ARPC4, SERF1A, GRK3, DPYSL4, TNFRSF1B, FAM180A, RNF130, NDUFAF7, B4GALT1, BTBD19, SNX2, NKG7, TGIF1, SNX18, C4A, NR1H3, DPP9, ERICH1, SMPDL3B, LPCAT3, GRB2, IKBKB, NRN1, UBE2W, CLDN4, MDFIC, QKI, TSC22D4, PFKFB3, COL15A1, DLL1, NEDD4, CDYL, SLC38A2, NCF4, IL4R, CBFB, SMURF1, CCKAR, EPS15, HCN2, MAN2A1, STC2, SERPINC1, ETV5, CRAT, PLA2R1, CHFR, STT3B, KIFC3, ARHGAP4, GLIPR1, ETV6, ATP6V1H, SLC38A4, UBE2J1, RPS6KC1, TNFSF11, PPARD, STAM2, PHTF1, CNPPD1, SACK1A, RND3, SNX1, MANEA, FDXR, PLAA, FBXO28, BZW1, STX7, WWC3, AIFM2, DOCK4, MFHAS1, PMEL, CASP8, UCHL1, SRXN1, FCGRT, COL4A2, SLC12A4, USO1, MAD1L1, TMEM51, SLC36A2, SLC16A6, VSIG4, DOCK7, FARP1, TMEM9B, LAMB1, NECAP2, HYOU1, CD14, LAMC1, SPECC1, ANKH, SCIN, PTP4A1, C1R, SLC28A2, RHOG, PFKL, SULF1, ITGA11, DNM2, SHB, FBN1, USF2, C1S, NPL, MANBA, SLC14A1, LRP10, CYB5R1, NLRX1, CORO1B, ARHGDIA, RAB38, S100A13, FJX1, HERPUD1, SLC30A7, SLC7A7, BCL2L11, SLC2A9, PDIA3, ASAH1, CCDC91, B3GNT7, RCAN1, CYSTM1, PDE7A, FKBP15, SLC13A3, CSTB, RPN1, LATS2, NAGLU, IDS, BNIP3L, TMEM156, FAP, C1QTNF6, RAB3IL1, CCL8, IFNGR1, NTN4, ME1, PTAFR, FABP5, OSGIN1, ENG, STON1, SFMBT2, MAP3K7, ARL8A, EXOC5, RPS6KA1, ADAMTS5, DCP2, SUSD1, EIF4E3, KCNN1, IRAK1, SFN, B4GALT7, ABCA9, GNPTAB, RABAC1, EVA1B, ZSWIM6, PTTG1IP, TEN1, GALNS, PLXNA2, LAMP2, SNX30, XG, TMCO1, RBM19, GTF2F2, FAM91A1, PIEZO2, CSF1R, CHRD, TMEM165, TBC1D2B, ELF4, PLXDC2, LYPD1, CARD6, SH3GLB1, HSPA12A, NEU1, SH3KBP1, GDF15, TP53INP2, CLN5, PDK4, PTDSS1, CD209, NUP50, TNFSF13, PRELID1, KIF5C, EHD4, PYCARD, SARS1, ATP6V1C2, PSMD11, VGF, MRC1, HK2, PHACTR1, NID2, NEURL1, GCC1, HRH3, TPBG, FOXP1, STEAP3, C1RL, PLA2G15, ARRDC3, ENY2, TMBIM4, AKT1, LRPAP1, BIRC3, GNAS, GBE1, TNFRSF12A, SGSH, CD46, ATF6, MMD, PARVG, SPSB1, APBB1IP, PRR5L, FN1, TAX1BP3, TRIM25, ARPC1B, SPTY2D1, TNK2, LAMTOR2, CORO7, HCK, RBM45, BAZ1A, LGMN, CTSL, CHPF2, FOXRED1, CFD, IMPA2, NLRP1, HSPA6, AK5, HSPA8, TXNDC5, CCDC50, C1QA, SLC26A6, KCNK17, ADIPOR1, PAM, NPR3, LIMA1, PAPSS2, CRYL1, TNFRSF11A, TPD52, SMPDL3A, KLF9, DPP7, GDA, TGFB2, SLC17A9, TMSB10, BCL10, SLC6A6, ARHGEF5, PIH1D1, APLP2, BDKRB2, MAP4K4, TFAP2A, PLEKHO1, RGS10, ITGA10, CRELD2, NUPR1, PHLDB3, TPCN2, EIF4A1, CR2, CDC50A, YKT6, PIK3CA, RALGDS, IGFBP4, WIPI1, ANXA3, MGAT4A, SCFD2, TRIB1, SMIM14, ADAM19, BGN, TANGO2, PSTPIP1, MRS2, WDR81, RPA1, VMP1, ERI1, SLC35D2, MMP14, ST3GAL3, GMCL1, CYRIB, OSBPL8, GRK5, PEG3, EIF5, ALOX5AP, MTCH2, TAX1BP1, ETV4, SCPEP1, AP3S1, HSPG2, ARHGAP28, FUT4, SNX6, PRKAR2B, DNAJC1, SBF2, SEC61A1, CEP89, OSTF1, MMP1, SCAMP5, TMEM86A, SPTAN1, HEXB, MAP3K5, MGAT1, RAB20, SCARF2, CDKN1A, RNPEPL1, TXNL1, HTRA1, MTDH, CD68, CLTC, HAVCR2, CDYL2, ADARB2, LAT2, ADAM17, CTNS, CYBRD1, FLVCR2, SIGLEC15, GNAI2, EHD3, SIRPB1, AVPI1, UNC5B, DEPDC7, SGK1, PAMR1, GAB2, B3GAT3, HMOX1, STAB1, SCMH1, C1QC, CS, PLSCR2, HIF1A, BAX, ELK3, ALG3, YIF1A, ORAI3, ANGPTL2, ARSI, RAB13, SLC22A23, ARID3A, TARS1

Column: 41598_2021_97319_MOESM9_ESM.xlsx-darkgreen-Unnamed_19
Caption: GO terms or KEGG pathways similar to results of the relevant modules (Supplementary File **S9**)  Supplementary File S9
Genes (17): ACVRL1, PEX11G, CD34, SYT1, TEK, PKN3, CA4, UROS, CCS, SUPT3H, ID3, GMDS, GGT7, LHPP, GSTP1, CDH5, EXOSC7

Column: 41598_2021_97319_MOESM9_ESM.xlsx-darkgrey-Unnamed_19
Caption: GO terms or KEGG pathways similar to results of the relevant modules (Supplementary File **S9**)  Supplementary File S9
Genes (13): AASDHPPT, EIF4G3, PGM2, SRPK1, BRIP1, RIOK1, KIF5B, CDC25C, DHX36, ROCK2, VCL, KIF3A, NAE1

Column: 41598_2021_97319_MOESM9_ESM.xlsx-darkolivegreen-Unnamed_8
Caption: GO terms or KEGG pathways similar to results of the relevant modules (Supplementary File **S9**)  Supplementary File S9
Genes (18): USP47, PLEKHG2, MPHOSPH10, POLR3H, PKP1, GOLGA4, MTMR4, CLCN6, FITM1, INPP5B, NOP2, DEPDC5, ABTB2, CAMSAP1, RRP1B, TTPA, TNRC6A, SENP1

Column: 41598_2021_97319_MOESM9_ESM.xlsx-grey60-Unnamed_19
Caption: GO terms or KEGG pathways similar to results of the relevant modules (Supplementary File **S9**)  Supplementary File S9
Genes (39): ANGPT4, PRPS2, ELOVL5, CCND3, PMM1, BCAT1, ITGAE, TRIM32, ACSL4, RTN3, SLC18A2, LPAR3, TK1, PDE4D, CD81, ABCA7, SEMA3F, PLPP3, MDH1, KYAT3, ALPL, DDIT4, LIPE, IL6ST, ST3GAL2, G6PC3, HMGCR, IL1RAP, GNB5, NXT2, ATP1B3, TUBA1C, TOB2, FOLR3, SLC45A3, SUOX, LIPG, GSTT1, MIF

Column: 41598_2021_97319_MOESM9_ESM.xlsx-orange-Unnamed_8
Caption: GO terms or KEGG pathways similar to results of the relevant modules (Supplementary File **S9**)  Supplementary File S9
Genes (27): TP53I13, AP5B1, TBC1D25, HMOX2, MRPL41, GADD45GIP1, EXOSC6, IL17RC, LRFN3, COX8A, SH3BP5, DNLZ, ACO2, TOR2A, DPM3, ENDOG, IL11RA, PM20D1, ACOT8, CHCHD2, MAP3K11, SLC2A1, MRM1, FUOM, SF3A1, PTH1R, TFEB

Column: 41598_2021_97319_MOESM9_ESM.xlsx-orange-Unnamed_19
Caption: GO terms or KEGG pathways similar to results of the relevant modules (Supplementary File **S9**)  Supplementary File S9
Genes (14): ACO2, EXOSC6, IL11RA, SLC2A1, MAP3K11, TFEB, ACOT8, ENDOG, DPM3, HMOX2, IL17RC, SF3A1, PTH1R, COX8A

Column: 41598_2021_97319_MOESM9_ESM.xlsx-paleturquoise-Unnamed_8
Caption: GO terms or KEGG pathways similar to results of the relevant modules (Supplementary File **S9**)  Supplementary File S9
Genes (31): ARSK, MYO9A, MAP3K2, SGPP2, FZD6, ANO9, HNF4G, BBS5, CD109, DUSP28, PPP1R9A, INO80D, RAB27B, ERBB3, DLGAP1, MARVELD3, LNPEP, STXBP6, CPNE5, HIPK1, ENOSF1, CLOCK, CPVL, RASSF9, NFAT5, MGST2, MFAP5, EYA1, B3GLCT, MCU, UHMK1

Column: 41598_2021_97319_MOESM9_ESM.xlsx-paleturquoise-Unnamed_19
Caption: GO terms or KEGG pathways similar to results of the relevant modules (Supplementary File **S9**)  Supplementary File S9
Genes (16): RAB27B, ENOSF1, EYA1, MAP3K2, SGPP2, FZD6, MGST2, HNF4G, CLOCK, DLGAP1, LNPEP, MARVELD3, ERBB3, B3GLCT, MCU, ZNF234

Column: 41598_2021_97319_MOESM9_ESM.xlsx-royalblue-Unnamed_19
Caption: GO terms or KEGG pathways similar to results of the relevant modules (Supplementary File **S9**)  Supplementary File S9
Genes (14): PAK4, RPS29, RET, ALG12, SARDH, PNPLA2, CRB3, TRAF2, ADRB1, SIPA1L3, ITPR3, NKD2, EME2, CLTB

Column: 41598_2021_97319_MOESM9_ESM.xlsx-saddlebrown-Unnamed_19
Caption: GO terms or KEGG pathways similar to results of the relevant modules (Supplementary File **S9**)  Supplementary File S9
Genes (16): BOK, MAML3, ATG13, DUSP3, SH3GLB2, IL20RA, SLC4A4, C4BPA, NEK7, CDKN1C, ABCG4, ZFHX3, GALNT7, FOXO4, ITGA3, PBRM1

Column: 41598_2021_97319_MOESM9_ESM.xlsx-sienna3-Unnamed_8
Caption: GO terms or KEGG pathways similar to results of the relevant modules (Supplementary File **S9**)  Supplementary File S9
Genes (19): FYN, PROCR, SERPINA11, LBR, MYCBP, SEMA6A, SFRP5, TC2N, FAR1, CLDN11, TMEM14A, TIPE1, SHROOM4, MCAM, SOCS5, FLRT2, EXOC3L1, ADCY4, TMEM67

Column: 41598_2021_97319_MOESM9_ESM.xlsx-violet-Unnamed_8
Caption: GO terms or KEGG pathways similar to results of the relevant modules (Supplementary File **S9**)  Supplementary File S9
Genes (30): IFITM5, MYO5B, SSH3, CAVIN4, MLLT3, EFS, SLC2A11, BICDL1, UGT1A6, ESRP2, HSPA2, NEO1, TULP3, USP21, EPHA1, DDR1, GRHL2, THADA, SOX12, AP1M2, ST8SIA5, CPT1B, STX3, TLE2, MAPK8IP2, ARHGEF37, ARHGEF16, GDF7, NOXA1, ELOVL7

Column: 41598_2021_97319_MOESM9_ESM.xlsx-violet-Unnamed_19
Caption: GO terms or KEGG pathways similar to results of the relevant modules (Supplementary File **S9**)  Supplementary File S9
Genes (13): MLLT3, STX3, HSPA2, NEO1, GDF7, USP21, APC2, AP1M2, UGT1A6, ELOVL7, ST8SIA5, HEXD, CPT1B
